Paper: PMC10321094 (part 3 of 15)
Gene lists read by software from the paper's tables and supplementary files (Rummagene). Names were converted to human gene symbols, whatever the organism studied; row order is not kept.

Column: final_pnc_supptables_bhad142.xlsx-Table_S14-Unnamed_17
Caption: HumanHap550 Genotyping BeadChip v1.1, Illumina HumanHap550 Genotyping BeadChip v3, and the Affymetrix AxiomExpress platform (**Supplementary Table 1**)  Click here for additional data file
Genes (351): SON, ABAT, FAN1, ADAR, HLA-B, GBA2, KIF5A, SPEG, FRMPD4, MYG1, ATR, GLI2, GNAS, IDH2, EGR2, REPS1, PTCH1, HIVEP2, HLA-DPB1, SPRY4, CELF4, PSEN1, RAB39B, SMS, RNASEH2A, KLHL9, POLR3B, AMER1, ATXN10, H1-5, DCC, L1CAM, ERCC5, MAP2K2, GLRX5, LARGE1, MDH2, CHCHD10, FMR1, COL13A1, RRM2B, PLAA, EMC1, STXBP1, GTF2I, MATR3, CEP135, DNAJC18, GPHN, WDR4, ACAT2, TRAPPC6B, RBM28, UGT8, TMEM67, ACVRL1, ZBTB20, DEAF1, TMEM231, REEP1, NGLY1, DIS3L2, BRIP1, B3GLCT, SLC52A3, ATP6V1E1, MAN2B1, SPCS1, TRAPPC2L, DYNC2LI1, HARS1, CPEB2, ADSL, SPTAN1, EVI2A, OFD1, DZIP3, KMT2B, KCNC3, COQ2, IGF1R, RPGRIP1L, AP4M1, CPAP, ANG, MEST, NDUFAF3, PRKG1, ADAMTSL1, DLL4, TNFSF15, SLC25A13, CLIP3, RFXAP, SQSTM1, LSAMP, GLI3, GALC, ERAP1, ACADL, ABCD1, MTMR14, MSH2, MAOA, ERCC4, TDRD9, CMTM5, RARS1, SYNE1, HADHA, WWOX, CYB5A, MGAT4C, FXN, PSAP, VCP, HERC2, NDUFAF2, UBQLN2, DNAJC13, PROKR2, PACSIN1, IQSEC2, COASY, CCDC174, CCDC22, MAT2A, MAPT, NDUFB8, CNTN1, SPAST, SEMA4A, SDHC, ATP6V0A1, EVC2, ARSA, PPARG, AGRN, KCNA2, KDM5C, HIC1, TUBB4A, SYT2, CCDC47, WFS1, DCAF8, PMS2, TTR, ESCO1, ARL6IP1, GJB1, KIF11, AHI1, ERF, LMNA, ACADSB, AIFM1, MCPH1, TSHR, HTRA2, HTRA1, MGAT5, SLC18A2, PLOD3, GNA14, SACS, PCDH17, GALE, NNT, COL18A1, OPTN, SUCLA2, PTPN11, PUS3, DGCR6, POMK, FGFR1, PITPNM2, LMO7, ACP5, SPG7, PDGFRB, SMC1A, PSEN2, VANGL1, CEBPD, SLC35A1, FH, CUX2, MAK, NSMF, PIGA, UCHL1, DBT, PRF1, GPAA1, BRAT1, VPS13C, SH2B3, PDE6D, JPH3, NR0B1, AIMP1, ALDH3A2, PYROXD1, TMEM235, MSR1, PTS, ZNF385D, ERCC3, ELN, SLC1A3, TREM2, HCRT, ARV1, CPE, EFHC1, PCDH19, ARL6IP5, PARK7, DUSP6, GRIN2A, MTOR, IFRD1, RNF168, HLA-DQB1, LEMD3, ERCC1, PIGP, COG7, ARSL, ZNF148, ATP13A4, LMNB1, TCTN3, PDGFB, ACTR3, NADK2, MYLK, B4GAT1, IL17RD, CX3CL1, DDR2, NLGN4X, ATP1B1, FIG4, HINT1, CLDN10, FOLH1, AMACR, NME7, PLEC, NF2, ZFYVE27, FKTN, POLG, ERCC2, KCNT2, NDUFS7, NSD2, BRAF, KRT86, GFAP, SLC12A5, DOCK6, RELA, RELN, ACADS, KIF1B, TPP2, DNAJC19, ADAT3, HK1, HDAC8, WIPF1, EIF4G1, STUB1, COL12A1, SATB2, PDK3, SAMD9, POMT1, SIGMAR1, MAGEL2, WASHC5, TMEM240, LZTR1, OSGEP, FHL1, ATP7B, CLIP2, HSPB3, SEC24C, TENM4, SDHA, CSGALNACT1, AUH, KIF1A, HIKESHI, UFSP2, PDE10A, ERLIN2, MEX3B, RIPOR2, WDPCP, NKX6-2, ERCC6, EPM2A, NDUFAF4, TMEM127, KCNA4, PLP1, SETX, FLRT1, DCTN1, SCN1A, SIN3A, PRICKLE1, HSD17B4, TDP1, AFF2, SPTLC2, RNASEH1, DENND5A, CCDC88A, ADRA2A, ABL1, SLC25A20, STMP1, KCNB1, FBN1, CTDP1, SAMD9L, ATXN2, ERBB2, CDC45, ST3GAL5, PSMD14, KCND3, ATN1, PRDM8, SLC25A4, BSCL2, DYM, STAG1, BCL11B, TP53RK, SEMA3C, NEB, MEIOB, DYNC1H1

Column: final_pnc_supptables_bhad142.xlsx-Table_S14-Unnamed_18
Caption: HumanHap550 Genotyping BeadChip v1.1, Illumina HumanHap550 Genotyping BeadChip v3, and the Affymetrix AxiomExpress platform (**Supplementary Table 1**)  Click here for additional data file
Genes (344): CYP11A1, UBQLN2, MPC2, MAOA, KISS1R, KCNJ5, NEUROD2, SLC39A14, ERCC5, CTSD, COQ8A, SNCAIP, SPG7, PEX11B, ECHS1, PUS7, NRAS, HMGN1, CXCR4, RPGRIP1L, ASTN1, PIK3CA, CBX2, CPAP, EPM2A, ELN, CHMP2B, AIFM1, ERCC6, UCHL1, DGCR6, GPAA1, SLC29A3, ADSL, ZBTB20, BRIP1, PSAP, TRIM2, PSEN1, DDHD1, UBE3A, HADHB, SLCO1A2, SCN1A, WWOX, ERCC3, ARSA, EIF2B1, PANK2, GPR37L1, EFNA5, PCNT, ERAP1, KIF1A, CNKSR2, TCN2, MEN1, ACER3, ABCC8, ABCA1, RPL35A, INS, ACOX1, CTNNB1, NADK2, MYLK, HSD17B4, AFF3, NKX6-2, TRAPPC12, NDUFAF5, HK1, DMD, MAPT, SNCA, ANK1, MGAT4C, PIK3R1, ROBO3, DNMT1, ZNF300, GABBR2, ZNF148, MYO9A, ASXL1, UFC1, CCDC141, ATXN1, PSMC3IP, PLCB1, CPT2, SYNPR, RC3H2, RNF168, PROKR2, GLRX5, CLCN2, CSMD1, PMS2, SNRPB, SPRY4, TRIO, POMT1, ACTB, CA11, HIVEP2, CEP290, ATP13A2, ERCC1, HINT1, CDK2, CPLX1, TNPO3, MAF, NEDD4L, SH2B3, ERBB4, ARHGAP31, PPP3CA, DCC, GABRA1, NIPA1, FIG4, SPTBN2, XRCC4, ARV1, GATAD2B, AMER1, STXBP1, FMR1, CHCHD10, RRM2B, WDR4, SLC18A2, NFIA, ITGA2B, CADM1, HLA-DQB1, ACO2, POC1A, BRAF, NDUFS7, SLC33A1, GNB1, ERF, EML1, RBM10, POLR3B, SLC30A10, MDH1, KCNA2, AHDC1, AHI1, FLT4, ABCA2, ADAM19, CRADD, CADPS, AMACR, PNKP, PLEKHG4, IL12A, DAAM1, ATP7B, PSEN2, GFAP, RNASEH2A, KCNJ10, PIBF1, GALT, KMT2B, HIC1, PODXL, PRNP, ACADS, CSPP1, KLRC4, PCYT1A, FGD4, ANK3, ABCB7, HNRNPA1, GANAB, TTN, BCOR, STUB1, HERC2, GABBR1, GLT8D1, RPS6KA3, PUS3, HTRA1, PMPCB, MDH2, DDHD2, CCDC22, ACTA1, PDE6A, SUOX, ATR, TECPR2, SLC25A12, AUH, LRRK2, SDHD, SLC25A1, RARS1, SYN2, RNPC3, DGUOK, POLG2, ATXN2, SAMD9, CHN1, HMGA2, RFC2, VPS35, SDHB, PNPLA6, REPS1, SCN11A, LIN7C, IGF2, EED, NDUFAF3, SCN2A, MAN2B1, CPEB2, LPAR1, DKK1, POLA1, SEPSECS, SDHAF2, GMPPB, SH3BP2, CIT, ATP6V0B, PIGA, ENPP2, FAM111A, FKRP, CIB2, KANSL1, REEP1, VAV2, FGFR3, POLG, ARLN, KCNT1, FAT4, ZFYVE27, DYSF, ABCD1, PINX1, MAX, PTPRC, ANO10, RANBP3L, FGFR1, HLA-DPA1, ACADSB, SEMA4A, AMT, MCPH1, EIF2S3, TBX3, CALR, APOE, RELN, EOGT, MTM1, PRSS12, SMC1A, PDE6D, EMC1, GALC, SLITRK1, KCNJ11, ENG, KLHL9, SLC25A15, SQSTM1, SMARCA2, GCH1, WNT3, ARHGEF10, NDE1, GRIN2D, FUS, B4GAT1, ACTA2, ASAH1, MLX, PDHA1, PET100, SCN1B, DYNLL1, MBD5, FXN, NDUFB8, SPG21, SPAST, SETD5, OPA1, ATRX, ERCC2, PAH, SYNJ1, PCDH19, CFL2, ATP7A, OSGEP, KDM5C, MSH2, UBA1, SIGMAR1, WDR11, MANBA, CREG2, CUX2, PIGP, CLIP2, SACS, ZNHIT3, RAB3GAP2, DNAJC19, FLNB, NF1, TANGO2, OFD1, GNAO1, EARS2, ADGRV1, COL12A1, USP9X, TTR, ERCC4, RIPPLY2, ZNF365, DCAF8, GLB1, CEP63, PDGFB, ANO3

Column: final_pnc_supptables_bhad142.xlsx-Table_S14-Unnamed_19
Caption: HumanHap550 Genotyping BeadChip v1.1, Illumina HumanHap550 Genotyping BeadChip v3, and the Affymetrix AxiomExpress platform (**Supplementary Table 1**)  Click here for additional data file
Genes (338): HARS1, UNC80, MYLK, SYNJ1, NSMF, ATRX, PIK3R5, SNAP25, AKT3, RPGRIP1, PLAA, TMEM237, VXN, GTF2I, ATP7B, PUF60, NCAPG, PNKP, DOK6, UBE3A, BMS1, INA, TYMP, MATR3, CSGALNACT1, PSEN1, PLEKHM1, PMS2, SGCB, AP4M1, LRRC7, HIRA, AGPAT2, GLDN, AIFM1, KRIT1, GLI2, AMER1, RHOBTB2, ACP5, VAMP7, B3GALNT1, NTRK3, AUH, ADAMTS3, RFC2, HPGD, WDR4, WDR11, CAMTA1, JRK, NDUFS7, GBA2, MID2, PDSS1, NALCN, PTCH1, FOS, IMPDH1, RNPC3, KLF13, SLC25A12, VPS13C, ERCC5, TAF1, DZIP3, ATXN3, ACADVL, WASHC5, COQ8A, ZMYND11, FXN, ATN1, PCLO, IQSEC2, HINT1, TBC1D23, PQBP1, PANK2, TAF13, SCN1A, RRM2B, RUNX2, CXCR4, MOCS1, HESX1, ERCC4, FLRT1, ERCC6, TDP1, AIMP2, FIG4, PRNP, CTDP1, PET100, RPS6KA3, BRAF, SPR, CTNND2, RNF168, CUX2, HLA-DQB1, MECP2, SCN9A, KCNA1, MAPT, SIGMAR1, GNE, NTRK2, FUT9, PARK7, ZFYVE27, TMBIM1, NSD2, CLIP2, RNF113A, LMNA, PSAP, BORCS7, SNCB, TMEM107, KMT2B, ARVCF, BRIP1, IGF2, IL6, ABL1, GJB1, CSPP1, CACNA1I, CLP1, TBK1, FRMPD4, DOCK8, TCF12, ALMS1, SLC25A4, MAP1A, OFD1, ACVR2A, HLA-DRB1, ACAT1, SDHA, GALC, ARX, RNF125, B4GAT1, RBPJ, VAMP1, ATP2B3, GPR183, PROKR2, CDH23, ACTB, MSH2, STAR, DBN1, GLE1, SRPX2, SPG7, MYOT, BCOR, FOXRED1, CFI, ASCL1, EHMT1, RET, ZNG1B, GJB6, XRCC1, STAG1, MYO9A, UBQLN2, SETX, NEK4, FMR1, REEP1, SDHC, ANG, CLSTN1, RARS1, ABAT, NDUFAF2, NAV3, PODXL, WWOX, PDGFB, PLEKHB1, CCDC174, MGLL, RAB11B, RAB3GAP2, AFF2, PDHA1, PHGDH, FKTN, DKK1, ADNP, MAT2A, TRIM2, UCP2, CHMP2B, HLA-DPA1, ARSA, KISS1R, RTN2, DYRK2, ATP6AP2, HK1, ACOX1, MAN2B1, DCC, RNASEH1, COL12A1, ADAR, OSTM1, MLH3, GABRA1, GFAP, FBN1, HTR1A, HNRNPA1, DLGAP5, NUP107, GNAL, B3GLCT, VANGL1, SELENON, WFS1, ATP6V1A, MAOA, IDUA, ERC1, DEAF1, FREM2, PNPLA6, NFIX, KLHL1, CAMK2D, RPGRIP1L, SNCA, ROGDI, PRICKLE1, PDE8B, INPP5E, SF3B4, B3GALNT2, FKRP, TK2, ENG, EGR2, NDUFAF4, SNRPB, SPTLC2, TMEM127, ASL, NDUFAF3, NAXE, GLA, SQSTM1, ERCC2, SZT2, KARS1, APP, FGFR2, LMNB1, ERF, COA3, TRIO, ERCC1, NRAS, PPP3CA, ADSL, CDC6, PRF1, GALT, CYP27A1, ERLIN2, SPAST, KLHL9, PDYN, ATP6V0D1, CRLF1, TENM4, BUB1, ATP2C2, ABCA7, CD22, PSEN2, RIC3, GPAA1, ATR, CASK, SLC22A5, GNAQ, ZKSCAN8, SLC18A2, TCOF1, AGPAT1, MAX, MCPH1, SON, ACO2, RPL37, REPS1, ZBTB20, PFN1, HERC2, PIGP, HDAC4, SACS, FN1, GMPPB, SURF1, DNAJC13, STUB1, EIF4G1, PMM2, TBP, ACD, FUS, SLC25A1, ERCC3, HLA-B, NDE1, DCAF8, DHCR7, COQ2, SMC1A, LITAF, EOGT, COL13A1, AMACR, POLG, B4GALNT1, KDM5C, RAB18, ZDHHC9

Column: final_pnc_supptables_bhad142.xlsx-Table_S14-Unnamed_20
Caption: HumanHap550 Genotyping BeadChip v1.1, Illumina HumanHap550 Genotyping BeadChip v3, and the Affymetrix AxiomExpress platform (**Supplementary Table 1**)  Click here for additional data file
Genes (335): SNRPN, RBM10, YME1L1, TOM1L2, TMEM231, ADAR, PNKP, GALC, CAMTA1, ATP6AP2, IMPDH1, ERCC6, GTF2I, HNRNPA2B1, SH2B3, AP4M1, ARSA, ADSS1, TRAIP, SZT2, SOHLH1, ERCC5, GFM1, HLA-DRB1, ANKLE2, EIF4A2, RNF113A, JMJD1C, UBQLN2, ADPRS, HCCS, SEC22B, PRF1, ACER3, PARK7, MAGEL2, MYO1H, BCAP29, PGAP3, SPTAN1, GPD2, SLC52A2, DCC, POMK, FARS2, SQSTM1, ZNF148, CLCN2, PANK2, AARS2, SIGMAR1, PCLO, WNT1, PTDSS1, NALCN, CPLX1, CLCN4, PTS, DDX59, ACAD9, PDHA1, TYMP, DOCK8, NLRC4, AIFM1, FA2H, ATXN2, MANBA, ITIH4, POMGNT2, MOCS2, ADAT3, RTN2, AHI1, KLHL9, MAT2A, COQ8A, ATXN1, MTM1, COL12A1, ETV1, FRMPD4, ADIPOR1, ACOX1, SPAST, AMER2, SNCA, CDC42, ATR, ATXN7, BCR, ARSL, IFT140, HIVEP2, AIP, SPR, PCDH19, DCTN1, FUS, MAPT, GHR, ZBTB20, DLL4, PDGFRB, COG7, AASS, TLR4, ARHGEF10, KCNB1, CCP110, KIF1A, ERCC4, CTNND2, PRKG1, RGS10, RRM2B, CNIH1, KCNA1, VCP, SCN2A, NDUFAF2, CPM, ERCC3, ATP13A2, DCAF8, GFAP, NINJ2, CRLF1, OPA1, LCA5, TMEM216, SDK2, MCPH1, NAGA, APC2, F10, B4GALNT1, RNF152, PPOX, CALR, GPAA1, ISG15, SMC1A, NDUFAF3, PIK3CA, BRIP1, CREBBP, PLEC, MAN2B1, ACTA1, NSMF, PRNP, B4GAT1, NADK2, RARS1, NEGR1, RB1, NSD2, PMPCA, DGCR6, PNPLA6, FMNL2, TBC1D7, COX7B, WWOX, PSAT1, FANCI, ZMPSTE24, FGF1, ACADSB, STXBP1, STUB1, MTHFS, VPS33A, HSPB1, FXN, MBOAT7, PKP4, NDE1, ENPP1, MSH3, TCN2, NRAS, MATR3, USP9X, TBK1, HLA-B, RFXANK, SUFU, ADGRV1, PYROXD1, DCHS1, KIF1B, ATXN3, PSEN1, HSPA2, ERCC1, SPIB, ARVCF, ADAMTS2, POU3F2, INA, AMER1, ACAT2, IDUA, STAR, FOS, MYOT, PLEKHG4, MAX, AGRN, ARV1, SPG7, NRXN1, MAOA, HS6ST1, SACS, HYCC1, MYO9A, RNF125, PRX, COMT, ABCA12, GTF2IRD1, SARDH, CSMD1, ENG, PSEN2, ACO2, OFD1, ATRX, EDN3, RUNX1, REPS1, DPF3, ERF, ANG, WDR11, HK1, ATN1, PSAP, FMR1, NKX2-1, HLA-DPB1, TTI2, NGLY1, CEP120, SCN1A, REEP1, TMEM144, ATRIP, GRAP2, RNASEH2A, CPE, PIK3R1, BCAS1, ASXL3, MECP2, BAP1, PIGM, LRRK2, WDR48, NBEA, FGD4, PROKR2, NRXN3, FKTN, EEF1B2, NTRK2, ARHGEF9, KANK1, PDGFB, PLAA, WDR4, NR0B1, CUX2, KIF15, LRAT, LMNA, ATP7B, RIMS2, ALG14, ARHGAP31, ZFYVE27, MFAP3L, AIMP2, KMT2B, PDE6D, SDHB, NDUFS2, CRADD, LEMD3, ETFA, ZNF84, DPF2, ACVRL1, ALG13, EIF2B4, ATAD3A, TBCE, PCMTD1, GAMT, KIAA0586, MAP1B, PIGP, SLC25A1, RNF168, COL13A1, FLRT1, MTOR, NDUFAF5, SETX, POLE, NDUFS7, ARX, NKX6-2, NPAP1, LMNB1, ACAT1, POLG, CPT1C, TRIO, FDX2, DNAJC6, MDH1, BTN3A2, PPM1D, CPOX, ADAMTS3, VAMP1, ACD, SEMA6A, UCHL1, NOP56, PHC1

Column: final_pnc_supptables_bhad142.xlsx-Table_S14-Unnamed_21
Caption: HumanHap550 Genotyping BeadChip v1.1, Illumina HumanHap550 Genotyping BeadChip v3, and the Affymetrix AxiomExpress platform (**Supplementary Table 1**)  Click here for additional data file
Genes (336): MECR, DPP8, PIGP, PSEN1, HK1, CELF4, HDAC4, VCP, RPGRIP1L, ACTA2, ATP13A2, PDHX, WDR4, DHDDS, ARX, ACY1, MANBA, PRICKLE1, ARHGEF12, NRXN1, NUP88, KCND3, D2HGDH, MYO5A, ADAR, ITGA1, PHGDH, PDGFB, CSMD3, CNNM2, FIG4, IQSEC2, PLEC, STIMATE-MUSTN1, SIGMAR1, GFRA1, APP, WWOX, ATR, SDHC, MYOT, MTM1, NOTCH3, SLC1A2, REPS1, SLCO2A1, ARV1, TOE1, CTTNBP2, NTRK2, PDE6D, ANG, POMT1, MAN2B1, COG7, DNM1, STUB1, SLC20A2, NAGLU, KMT2B, VANGL1, ST3GAL5, SLC35C1, GAMT, PRODH, CRADD, HFM1, B4GAT1, KDM5C, SCN2A, JAKMIP2, SLC2A1, LARGE1, RARS1, SPIB, DMD, PDE6C, GLI2, SZT2, GLUD1, FRAS1, UGT8, PDGFC, HIKESHI, HTRA1, RYR1, HLA-DPB1, ATN1, PSAP, ARNT2, ACADL, MEN1, RAB3GAP2, ANXA11, RREB1, DYNC2I2, PPP1R15B, ERCC3, DCC, PDGFRA, TRPC3, HCRT, ABCB7, SCN9A, ACAD9, CDK17, ATP1A3, CISD2, HINT1, ORC6, CD59, RNF138, PSEN2, RPH3A, NEDD4L, HERC2, ZBTB20, ATXN2, UBQLN2, CYP27A1, TBC1D7, ATP8A2, FARS2, SLC25A4, POLG, TBL2, ACAT1, KIF1B, KATNB1, ARG1, NPAP1, NDUFS3, MECP2, ERCC6, EOGT, GPI, BRD4, HIVEP2, WFS1, COTL1, LDB3, PEX1, SPG7, WASHC5, PODXL, GAS1, JPH3, AFG3L2, PHACTR1, CKAP2L, PDYN, DKK1, BRAF, GTF2I, SMC1A, PCLO, SHISA2, COPB2, NDE1, NCOA4, POLE, IL17RD, FOXP2, NLRP3, FKRP, RNF125, CENPE, PYROXD1, CENPF, PCDH15, KCNT1, CRAT, SEMA4A, RRM2B, VAMP1, TCTN3, MEFV, MLX, ATP6AP2, WDR62, MAOA, RBM10, SETX, PUF60, STX1B, TUBA1A, NME1, AMACR, PLEKHG4, CEP120, ERF, CLCN2, USB1, TUBG2, F10, RIPOR2, ASAH1, B4GALNT1, SLC25A13, COQ2, EML4, COL13A1, ERCC5, SPR, ATP7A, POLR3B, EP300, SAMD12, COMT, CEND1, CNTNAP3B, DLL4, PRF1, AHCY, AUH, ASNS, ATP6V1E1, LOX, PCYT1A, TIA1, VPS13A, GRK3, PMPCB, OFD1, SYNJ1, MYLK, MAT2A, TMEM237, NF1, PRDX1, SLC25A12, MLH3, SMCHD1, ERAP1, PDGFRB, ACO2, ARFGEF2, PDHA1, TKT, FMR1, SQSTM1, ARSA, ACTB, MATR3, REEP1, HLA-DQB1, SPTAN1, LITAF, AK1, SLC6A17, SF3B4, MACROH2A2, AGRN, COX6B1, ACOX1, PSMD10, THPO, CCT5, CLIP2, LMNA, HLA-B, ERCC4, ASPM, MCM8, AIMP1, NDUFAF4, SRD5A3, GMPPB, CHMP2B, STAG1, HSPB3, SGCA, NF2, SETBP1, TMEM63A, GDAP1, PROKR2, ABCC8, CPT1C, MYCN, SURF1, NDUFS2, GLYCTK, ENPP2, TBC1D23, ABCA8, TK2, MAPT, RNF168, PDCD10, DNMT1, R3HDM2, PGAP1, RPS6KA3, HARS1, ATRX, NDUFAF2, ACADS, SYNE1, SLC26A4, DGCR6, C1QA, RYR3, TUBA4A, PRX, CPLX1, SDHAF2, SPAST, PET100, GPAA1, MTOR, TTC9B, ACD, HLA-DRB1, RANGAP1, ANK3, BRD7, KIF1A, NRAS, CFL2, KIF1C, VRK1, NADK2, GNB1, STXBP1, ZC4H2, RAB39B, RBPJ, IDH1, GNAS, FA2H, SGCG, GTF2IRD1, RNASEH2A, KIDINS220, ATXN1

Column: final_pnc_supptables_bhad142.xlsx-Table_S14-Unnamed_22
Caption: HumanHap550 Genotyping BeadChip v1.1, Illumina HumanHap550 Genotyping BeadChip v3, and the Affymetrix AxiomExpress platform (**Supplementary Table 1**)  Click here for additional data file
Genes (341): RNF168, RMND1, PSEN1, HSPA13, CTTNBP2, LMNA, TUBB2A, NEUROD2, AMER1, ACP5, POLR3A, HLA-DPA1, TMEM231, OFD1, ACAD9, SDHAF2, GLA, SUOX, TMEM165, EXTL1, ATAT1, RBM10, CTNNA3, ISCA1, IL23R, CWC27, UCHL1, SCN9A, YWHAG, SETBP1, ANXA11, ARL3, SCN2A, CYP27A1, DNAJC19, PUF60, GPAA1, NGF, TINF2, CELF4, KATNBL1, SLC30A10, C3orf70, SLC4A4, ATRX, HLA-B, CLCN3, HNRNPA2B1, CRLF1, CPEB4, ASXL1, NF2, ASAH1, FANCI, ATXN2, WNT5B, ACOX1, TREM2, SIGMAR1, PDGFRB, MCM8, SC5D, TIMMDC1, INPP5E, CCDC174, TBK1, ERCC4, LRRK2, EIF2B3, ERCC6, ADAR, RFC2, DHCR7, TBC1D7, NF1, SLC25A4, ZMPSTE24, SDHB, CD9, SLC19A2, PDSS1, NDUFA12, BUB1B, HTRA1, EMC1, PET100, TYMP, FA2H, RPS6KA3, SLC19A3, CPLX1, PAQR6, WNK1, ARHGAP31, PIGP, CENPF, SAMD9, PFN1, KCNJ10, SOBP, CISD1, PPP1R16B, GNAS, MAPT, ATXN1, KIF1B, TSPYL2, GBE1, HSPB3, NUP107, THAP1, SNAP25, HTT, ARID1A, CHD8, TMEM216, AIMP1, POLR1C, DCC, SRRM1, VPS35, CWF19L1, DNM1, DHFR, GLCE, CTC1, ANKLE2, APTX, PODXL, GLE1, AKAP8L, NDE1, MAN2B1, SYNJ1, ACO2, CCDC141, APC2, MYOT, PELI2, INSR, MANBA, SMC1A, EVC2, GPC3, BEAN1, ETFB, CCT5, SPIB, POLD1, NDUFS1, LRP4, INS, ATP7B, RFXANK, GABRA3, MATN3, STXBP1, CPD, SQSTM1, CHRNB1, PRRT2, WNT3, PDE6A, XRCC4, BCL11B, PSMB8, FIG4, MYO9A, OPA1, NBN, GLI3, PRICKLE1, HS6ST1, GDAP1, PCLO, DSEL, SLC25A15, MAT2A, ARX, COQ2, PACSIN1, SCN1A, FKTN, CSPP1, FHL1, APP, SACS, EDN1, GLYCTK, ERCC3, ZFYVE27, TDRD9, WASHC5, R3HDM1, SLC20A2, OSBPL1A, SURF1, NPEPPS, ZNHIT3, HNRNPA1, HERC2, BRIP1, FARS2, ABCA8, SLC25A1, TPP1, RNASEH2C, HDAC4, CENPE, SERPINI1, ARL6IP1, KDM5C, CYCS, ATP6AP2, PEX6, ARV1, FMR1, SPAST, HPRT1, CCDC22, IDH1, MTHFR, CPT1C, SPG7, DKK1, ARSA, EGR2, GMPPA, DYNC2I2, NSD2, RRM2B, ARSI, RNASEH2A, PDE6G, MYO5A, TK2, ICAM1, ESR2, PAFAH1B1, SDHA, LITAF, ACADL, DCPS, FKRP, KCNC3, ACTB, BTK, RNF135, TMEM237, B4GAT1, SGCD, COMT, DMPK, NKX6-2, LEMD3, TTLL7, WWOX, STAG1, SNCA, HHIP, NDUFS7, TKT, CSF1R, DUSP6, AGTPBP1, ATN1, SLC5A3, CLIP2, HERC1, ERF, EPB41L1, SYCP3, TRIM2, KIF1A, ACTG1, TMEM63A, SBF2, SLC16A2, MATR3, ADAT3, PRNP, STUB1, ADSL, FRMPD4, NRTN, MAX, ERAP1, HRAS, IDUA, SPEG, NOP56, ZSCAN16, PTS, SRD5A3, PDHA1, LCP1, LOX, GBA1, SGCA, HARS1, REEP1, SARDH, SKI, DDHD1, CA2, LRAT, HDAC8, AFG3L2, SLC35C1, GPR37L1, PEX12, SLC26A4, AMACR, TBC1D24, KCND3, FNDC3A, EPCAM, HCN1, REPS1, PDGFB, ZBTB20, UBTF, AIFM1, PRX, PSAP, EML4, CIT, PLK1, AHI1, ZBTB11, CTDP1, RARS1, POLG, ENPP1, MC4R, ANKRD44, CNTNAP3, SLC39A14, ACER3, MUSTN1, IL17RD

Column: final_pnc_supptables_bhad142.xlsx-Table_S14-Unnamed_23
Caption: HumanHap550 Genotyping BeadChip v1.1, Illumina HumanHap550 Genotyping BeadChip v3, and the Affymetrix AxiomExpress platform (**Supplementary Table 1**)  Click here for additional data file
Genes (318): SMARCAL1, ACAT1, AHI1, ITPR1, CHL1, CALR, REPS1, ASPA, CYP11A1, CEP290, SLC9A6, WWOX, NEDD4L, RASGRF2, MYRF, ARX, SCN8A, SUMF1, ANO3, MANBA, FKRP, PSEN1, DPM2, IMPA1, AMN1, NTHL1, ETV1, MECR, CLIP2, CYP27A1, TCOF1, SQSTM1, MKS1, PYROXD1, RAB3GAP2, DNM1L, UNC80, FA2H, FUZ, PDHA1, PCDH17, HARS1, NDUFAF2, NOP56, TDP1, SCO1, APP, ATXN1, RNASEH1, TK2, QDPR, TMEM240, INPP5E, FLVCR1, SLC19A3, NR4A2, MACROH2A2, ENG, FANCI, SPTAN1, PRICKLE1, WFS1, VPS29, PSAP, POLR3A, EIF2B2, CIZ1, ATXN3, EMD, DNAJC3, SLC52A2, ST3GAL5, EIF2B4, NPTN, DNM3, AFF2, KIF5A, TYMP, PMPCB, GPAA1, NBDY, GLE1, CDH23, RRM2B, RAB11B, SOX4, KCNJ6, NDUFAF3, NDFIP2, PLEKHG4, EIF3F, ACO2, GAA, KCNAB2, RTEL1, MBD5, TCIRG1, ACTA1, ARSA, SLITRK5, SDHD, PDGFB, ERCC6, PET100, BRAF, ASH1L, NDUFS2, SLC30A9, MAX, CPLX1, DUSP6, PLAA, ZNF148, PIGP, PIK3CA, TMEM216, DNAJC13, NCF1, ATP6AP2, KIF1A, AFG3L2, COMT, GBA2, IQSEC2, SPAST, REEP1, AGPAT2, B4GAT1, CSPP1, SPR, CFL2, ITGB8, STAT1, RDH11, TCEAL4, NRAS, ZSCAN9, CYP7B1, CHST14, PIGV, OCIAD1, TMEM237, ARCN1, MYO5A, PIGC, TDRD9, GPC4, HLA-DQB1, ARLN, ACADM, FIG4, BTD, TBK1, SLC19A2, SYNJ1, AGTPBP1, PDE8B, WDR11, AP5Z1, ROGDI, CNIH1, OPA1, ADSL, SACS, TUBG1, DCAF8, CENPE, BEST1, RNASEH2A, DEAF1, MAPT, BRIP1, SLC2A1, CPT1C, MAGEL2, DGUOK, LCORL, ATP5IF1, RNF168, FRMPD4, TBX6, CCDC174, ACOX1, HLA-B, GLI3, TREX1, TACC1, UCHL1, HCCS, PRKRA, MAT2A, NKX6-2, ERAP1, TTR, ATRX, NTRK2, HLA-DRB1, SLC35C1, OFD1, MYO9A, RNASEH2C, SLC25A4, SZT2, CENPF, SLC17A6, CREG1, DCTN1, HDAC8, DYSF, HNRNPA1, ATP7A, RAI1, CAMTA1, GRN, TRPC3, RPS20, RNPC3, MAN2B1, GPT2, SMAD3, TRAPPC6B, KDM5C, VANGL1, KIF1B, ABCA7, STIMATE, SIGMAR1, ACTA2, SAMD12, NALCN, ALDOC, HPRT1, DHCR24, FAM227A, HESX1, ADAMTS3, CCNB2, LRRK2, PSEN2, SEC24C, STUB1, ANKRD18A, WDR81, SCYL1, MAOA, ACTB, ERCC5, EARS2, TEX15, POLG, CCDC141, FARP1, GLA, HECW2, SLC4A8, ATP1A3, PDGFRA, SMC1A, NDUFA6, COPB2, PDE6D, GBE1, CISD2, ARNT2, WDR4, SOBP, SLC25A1, ARPP21, SPEG, PDGFRB, STAG1, SPG7, MOCS1, HCN1, SGCB, SLC20A2, SLC22A5, GNE, ACER3, WASHC5, KCNC3, IMPDH1, MATR3, NFKB2, SNCA, COX6A1, PRNP, ZFYVE27, KCNB1, ARID2, RARS1, B3GALNT2, SLC25A15, VCP, ATL1, SETBP1, SCN1B, CXCR4, PHYHIPL, IDH2, ERCC4, AIMP2, DYNC2I2, ANXA11, COX7B, CRK, DHDDS, TRIO, ATP7B, NDUFS7, ZNHIT3, ERCC3, PUF60, GRM1, PLEKHB1, ATXN2, KCNJ11, ADCY5

Column: final_pnc_supptables_bhad142.xlsx-Table_S14-Unnamed_24
Caption: HumanHap550 Genotyping BeadChip v1.1, Illumina HumanHap550 Genotyping BeadChip v3, and the Affymetrix AxiomExpress platform (**Supplementary Table 1**)  Click here for additional data file
Genes (317): CDH23, SFMBT1, NOP56, EOGT, PLP1, SIGMAR1, MAN2B1, PDLIM5, ARSA, COX8A, TUBB, VCP, KIF1A, FRMPD4, ADD3, EGR2, HLA-A, HNRNPA2B1, HPRT1, ETFDH, STUB1, EARS2, ACER3, ERAP1, KANSL1, HECW1, GBE1, ISCA1, IQSEC2, EBF3, CSPG5, PYROXD1, PEX10, ACTA1, MEN1, PCDH17, HTT, NEB, ATXN3, TPRKB, WFS1, TNFSF15, PEX1, INSR, ELMO2, SKI, PDHA1, SLC19A3, HLF, ASXL3, SMAD3, ACTB, ANKRD11, TCTN1, TBP, NALCN, ERF, VRK1, ZNF335, CCDC22, DOCK4, PET100, RNF168, ACO2, NDE1, SLC25A19, UBTF, DNM2, REEP1, ITM2B, PCDH19, CCDC174, NOL3, TFG, CPEB4, FOLR1, DEAF1, LARGE1, ARX, COBL, ACADSB, PSEN2, STK32C, CYP27A1, MBOAT7, PEG3, NDUFA12, TBC1D24, BMS1, PACSIN1, ATP13A2, RNASEH2A, AR, TBK1, MYO9A, DNAJC19, TUBA4A, MAOA, PLAGL1, PSEN1, TRAPPC12, TDP1, CCT5, ITPR1, SMC1A, SLC25A1, FAM3C, BTK, VPS35, TMEM127, POMC, EPHB2, CIT, SURF1, ERCC6, GLI2, WWOX, TUFM, CSPP1, HCRT, CCR1, ATXN2, IGHMBP2, CNTNAP1, CCND2, GLUD1, PRDM16, AUH, PEX7, SPCS1, SNX10, BAZ1B, COQ2, ANXA11, HLA-DPB1, SPR, GSTM3, COPB2, PDGFRB, ACAT1, SDHAF2, FOSL2, SLC18A2, ACOX1, FKRP, NDUFS1, INPP5E, PNKD, TMEM126B, DSTYK, CENPE, SMAD4, DNMT1, GABRA1, COASY, OFD1, SH3BP2, PIK3CA, ADCY6, PIGA, KCNC3, CDK6, TMEM237, NSD2, GIGYF2, IFT172, SAMD12, SDHA, PDE4D, ATXN1, WRN, TSC1, CLDN16, ATL1, NTRK2, KDM5C, SQSTM1, PIBF1, USP9X, TMTC3, ACADL, NOTCH1, TPP1, B3GALNT2, NAGLU, GLI3, ATP6AP2, PTS, FA2H, LRSAM1, STXBP1, SLC20A2, DNAJC3, ERCC5, EIF2B1, JRK, ANAPC5, ARV1, HS6ST1, FANCI, HMBS, DYRK1A, SPG7, LPGAT1, ATP1A3, DUSP6, SGCG, CSRNP3, FADD, OPALIN, HLA-DRB1, NCAPH, ADSL, RTEL1, MATN3, KCNH1, DHCR7, NDRG1, MAPT, POLG, SUCLA2, TBCD, PRICKLE1, MAZ, TM2D3, DNAJC21, MRS2, FGF17, KIFAP3, SPEG, CERT1, SIK1, DCPS, PARK7, KIAA0586, INS, DCC, AIMP1, CENPF, PDGFB, PSAP, REPS1, STAT1, CFL2, ALAD, ATCAY, ZFYVE27, PIK3R5, DYNC2H1, RBMX, ASNS, NADK2, PRNP, TMEM216, ATP7A, GPT2, FIG4, KCNB1, AP5Z1, ZNF148, ERCC4, DDX3X, POLG2, MATR3, CHMP2B, ADAT3, GLE1, DCAF16, SEMA4A, PAH, LMO7, DYSF, TLR4, NARS2, CNKSR2, CLP1, NAA10, TREM2, ERCC3, MYO1H, FGFR1, DPP10, PRPS1, VAMP1, SZT2, GBA1, ATP7B, IFT140, SLITRK1, ACADM, SPIDR, SACS, EIF4G1, RNF113A, ATRX, SULF1, CA2, PHGDH, CPAP, B9D1, HLA-B, DLL4, ACADS, ACTA2, PCLO, EIF2B4, WDR11, NDUFS3, C5orf24, ALDH18A1, NFKB2, MANBA, SLC52A2, TMEM106B, INPP5K, AGPAT2, EIF2S3

Column: final_pnc_supptables_bhad142.xlsx-Table_S14-Unnamed_25
Caption: HumanHap550 Genotyping BeadChip v1.1, Illumina HumanHap550 Genotyping BeadChip v3, and the Affymetrix AxiomExpress platform (**Supplementary Table 1**)  Click here for additional data file
Genes (317): SLC33A1, HS6ST1, MC1R, POMGNT1, AFF2, PUF60, FUCA1, TSEN2, VAMP1, LRRC1, HMBS, WNT3, KIF23, DYNC2H1, TMEM70, PDE4D, SUCLA2, PSAP, CCT5, NTRK2, TAF4B, SOD1, FARS2, GLI2, RRM2B, NACC1, KCND3, PDZD7, MAX, SLITRK1, ACADS, USP9X, CLN3, ALS2, RAC1, SUCLG1, PAFAH1B1, SMARCA2, PRKD1, IMPA1, ARX, CYP11A1, SLC6A17, KIF1A, ARL13B, ACTB, SCN2A, NDUFS2, PEX6, OFD1, PON2, TNPO3, VAMP7, UCP2, SCARB2, CDIPT, CCBE1, GLE1, MATR3, CD109, ATP6V0A1, NOP56, PIK3CA, ZNF423, FRMPD4, GLS, WSB2, CENPE, CHEK2, HPGD, HIKESHI, PDSS1, LSAMP, VPS35, HLA-B, STAG1, KCNC3, MOG, SCN8A, PCDH19, INS, BAG3, TMEM59L, TMEM237, INPP5E, TOMM40, BACE2, CCDC174, RNF13, DOK6, FKTN, PRICKLE1, DHCR7, NKX6-2, MYO7A, SACS, MYO1H, MAL, ESR2, TUBB, ACADL, SPTAN1, ATXN1, DMD, PRF1, ASNS, GBA1, GLB1, SMC1A, COG5, SLC25A4, GJB6, GLYCTK, CAMKV, ACOX1, ATAD1, CPT1C, POR, TCOF1, CFL2, MAP3K20, HLA-DRB1, SLC30A10, CAPN1, NDUFAF5, DUSP6, MEF2C, SLC35C1, ACTA1, ARVCF, RTN2, FA2H, CHMP2B, ERAP1, DCTN1, REEP1, AIFM1, SUMF1, CLCN4, ACSL6, KAT6B, ACER3, PLXDC2, TRAIP, GDAP1, ERCC4, EPCAM, FMNL2, PEX26, BLTP1, KCTD17, SURF1, TMTC3, BLNK, MID2, ATP13A2, RNASEH2C, ANXA11, CSRP1, CALM1, ACP2, TRPC3, NALCN, HLCS, CDH23, PLPPR4, AUH, PARK7, DNM2, RSPO2, ATP7A, THEMIS, XPR1, NF1, KIF1B, POLG, FKRP, SLC18A2, PIGP, L1CAM, ARV1, WFS1, VPS13C, SLC16A2, MAOA, ABCC6, SPAST, COQ8A, MFN2, SNAPC3, PSEN1, ADAMTS3, DACT1, PDGFB, TPP1, CA2, DHDDS, MAN2B1, PDE8B, PHACTR1, DYSF, JPH3, POLE, EGR2, CXADR, CERCAM, ACTA2, SLC25A1, NAGA, RNASEH2A, EARS2, UBAC2, CENPF, SIGMAR1, EML4, UFC1, NUP88, EIF2B5, STAT4, IQSEC2, SPR, ACAT1, PEX10, DPM2, DLG1, CP, MRPS34, CAMK2A, SPEG, TRMT9B, HOOK1, STUB1, SDHB, AGPAT2, ASPA, PRNP, PDGFRB, HACE1, KDM5C, PDE6G, ABCA7, NR4A2, SAMD12, ERF, FIG4, MOCS2, MYO9A, SQSTM1, SPTLC2, INF2, LMNA, GPAA1, CHAMP1, GGCX, RPS6KA3, ACO2, AK9, PURA, PNP, REPS1, RBM10, RPGRIP1L, CSPP1, TBL2, GLDC, PIGA, HSPB8, FAT4, ANKRD46, NDRG4, TMEM127, PDHA1, ARHGEF9, MAPT, ALG9, TRPS1, CMTM5, TUBE1, PSAT1, TSC2, CD47, HIRA, KIF1C, POLR3A, MAP1B, IMPDH1, CPLX1, CNTN3, LAMC3, AP5Z1, ERCC6, NAA10, TINF2, GAS1, PET100, ATRX, ABCA1, NUS1, MAPRE2, HLA-DPA1, PSEN2, LRRK2, SPG7, CTNNB1, EIF2S3, DSCAM, EPG5, SEMA5A, GNB5, AMACR, SPRY4, HK1, PYCR2, PICALM, FLCN, ACVRL1, AIMP1

Column: final_pnc_supptables_bhad142.xlsx-Table_S14-Unnamed_26
Caption: HumanHap550 Genotyping BeadChip v1.1, Illumina HumanHap550 Genotyping BeadChip v3, and the Affymetrix AxiomExpress platform (**Supplementary Table 1**)  Click here for additional data file
Genes (307): LIMS2, FGFRL1, PORCN, GCDH, PLEKHG5, CENPF, ATP13A2, SEMA3E, ACO2, COPB2, BCAP29, CNTNAP3, AIMP2, DMD, ARX, HS6ST1, PEX3, PMS2, SIGMAR1, CAMK2D, ACADSB, RPGRIP1L, CHMP2B, SSBP2, NDUFAF3, SLC12A5, ETHE1, PDK3, FARS2, VANGL1, PDE6D, MYLK, WWOX, PRPS1, ATP8A2, KCNJ10, DBNDD2, CHD3, FGFR1OP2, ATP7B, KCNQ5, PNPLA8, USP9X, ERCC5, PELI2, TMEM70, CEP120, KCNJ5, CLN3, DCC, ATXN1, IKBKG, RPS6KA3, CYP11A1, DHCR24, IFT172, AFG3L2, LAMB2, CWC27, ERBB3, APC, ZFHX2, KIF14, PDHA1, SLC22A5, GP1BA, SZT2, AARS2, RBPJ, ZDHHC2, NDN, PYROXD1, APC2, SRP54, SAMD12, ACER3, GLI3, MTPAP, LYNX1, OPA3, HLA-DPB1, CHD2, DDHD1, SCP2, SDHA, RAB3GAP2, ERAP1, BEAN1, DIS3L2, KIAA0586, XRCC2, PUF60, POLG, GTF2IRD1, NAGA, LEMD3, RRM2B, PET100, VAMP1, SYNJ1, TREM2, SORL1, ATRX, PDYN, ARHGEF10, INPP5K, DGKB, COX10, HTT, PRX, AFF2, ADAMTS2, ACTB, SPRY4, MBOAT7, SMAD3, MAST1, VMA21, MAGEH1, CC2D2A, FEZF2, OSTM1, PDGFRA, HDAC8, PMP2, AP3B2, PEX12, FLVCR1, SC5D, HHAT, IQSEC2, BRAF, ABCC8, HNRNPA1, NTRK2, GAS1, TNFRSF13C, B3GALNT2, GRM3, SMCHD1, HDAC6, BSCL2, PDE6B, GRIA4, MAOA, CLIC2, EHMT1, SUOX, TRIM35, EPCAM, CDH23, SDHD, FKRP, FRMPD4, PIK3CA, ATP6AP2, CD109, NF2, DNAJC19, PREPL, UNC13A, ACTG1, DYNC1H1, MED13L, FOS, SGK2, STUB1, CISD2, PTPRU, CD24, ATP1A3, CTC1, RNF113A, SETBP1, DAO, CENPE, SGPP2, PTGFRN, ACADS, HYCC1, LAGE3, GRIN2A, ALG13, FRRS1L, CYP27A1, TTN, RYR1, LMNA, NR0B1, TWIST1, FUT9, DCLK1, DSEL, ABCD1, ATP6V1E1, TPP1, SMC1A, EBF3, GMNN, ACAT1, PSEN2, L1CAM, MOCS1, GATA2, SYNE1, PAH, SETD5, SPEG, NDE1, SUCLA2, PSAP, MAPT, SLC25A4, CEP290, PIGP, LMNB1, RTN2, FMNL2, TBK1, UPF3B, ERCC6, ACOX2, PTS, SCN9A, EIF4G1, ACTA1, SACS, CYFIP2, MAP3K20, POMC, PSMB5, TBC1D24, MED12, NUP88, EIF2B3, HLA-DPA1, PDGFB, GMPPB, LEP, SNAP29, LARGE1, TRAK1, TRAIP, SURF1, F13A1, IFT22, PEX10, PLPPR1, PTPRZ1, NCF1, GDAP1, PDGFRB, ACOX1, MAX, WDR4, INS, PARK7, EXOSC3, NPAP1, CEP135, GPAA1, OTUD6B, RPS20, HMBS, ACADM, DHCR7, SMAD4, RIPPLY2, PMM2, ASCL1, PDE8B, AMPD3, DHDDS, FA2H, MANBA, SDHB, MKS1, SUFU, FAABTP, ATR, SLC25A12, KIT, GLE1, OLFM4, TOMM40, SLC19A3, KDM5C, MECP2, MAN2B1, VCP, TMEM237, SUMF1, ZNF423, ATXN2, KIF1A, MDH1, SLC19A2, ST3GAL5, ACADL, KCNAB2, ZNF704, ARNT2, SH2B1, TTK, PODXL, MYO7A, ACTA2

Column: final_pnc_supptables_bhad142.xlsx-Table_S14-Unnamed_27
Caption: HumanHap550 Genotyping BeadChip v1.1, Illumina HumanHap550 Genotyping BeadChip v3, and the Affymetrix AxiomExpress platform (**Supplementary Table 1**)  Click here for additional data file
Genes (301): FGFR1, SDHC, ACTA2, SCYL1, PEX12, GPIHBP1, LAMA2, EARS2, PHC1, CLTC, APC2, SYNE1, CALR, RNF113A, PRICKLE1, NDE1, NFASC, VPS35, SLC25A15, SDHB, LAGE3, ATXN7L3B, HMBS, ACADS, TMEM70, LEPR, KCNT2, CNTNAP2, NAA10, ASAH1, TLR4, TMEM237, ERF, SCN8A, AP5Z1, PDYN, POMGNT1, RABGAP1L, PDGFB, LRRC8A, FRMD4A, GABRA1, ITGA8, GLUD1, EGR2, ERAP1, KIF1A, LRRK2, IRF6, WNT1, AFG2A, PLD5, NDUFV1, NBN, PTRH2, AIMP1, ZNF335, NDP, SMC1A, ACER3, MEN1, AUH, FTSJ1, LMNA, PEX13, ACO2, PRNP, FGD1, GPX4, GDAP1, GABBR1, HLA-DPB1, LAMB1, INSR, MBOAT7, ABCA7, HSD17B4, RTKN, NKX6-2, CD109, CPLX1, SYT1, PPT1, PTPRZ1, INS, RBM10, ALDH18A1, FMR1, SLC6A17, INPP5E, KIF7, GJB6, PDHA1, MEIOB, SCN3A, VPS13A, HESX1, RRM2B, ASNS, AHCY, COPB2, RARS1, POLG, HLA-DRB1, DOCK2, ATXN2, SLC26A2, KATNB1, MTHFS, EIF2B2, USP9X, GJC2, SIK1, PRX, PLK4, COX15, CHD2, CHMP2B, GBA2, VPS13C, NF2, NGLY1, CBX6, SCN1A, IFT172, ATP8A2, GBA1, PLEC, RB1, VCP, SNRPN, HES6, CP, DHDDS, PON2, CLIP2, DAB1, DGUOK, MATR3, GDNF, MAP3K20, AMER2, ACADVL, ATXN1, PSEN1, DTD2, PMP2, EOGT, EIF1B, NDUFS3, EPCAM, EVC2, SLC35C1, MANBA, POMC, AFG3L2, GRN, SLC30A10, LRSAM1, MAN2B1, HDAC8, KMT2B, TBP, DSCAML1, SLCO1A2, NDUFAF3, ACADSB, NRAS, GCK, SLC52A3, CAPN1, JMJD1C, ADGRV1, MAPT, CILK1, STUB1, COX7B, SPR, DRC11, CEP63, GRB2, DCAF8, MAX, CFL2, FRA10AC1, GUCY1A2, RPS20, COG1, TBCK, ACTG1, EIF4G1, KAT6A, NCAPG, DAO, WWOX, GLI3, DNM1L, SYNJ1, KLHL41, REEP2, CCBE1, TUBB2B, ADAR, B3GALNT2, RNF168, ACAT1, ADAMTS13, ESR2, SQSTM1, CEP290, PSEN2, ARID2, ATP6AP2, SPTLC1, FKRP, HSPB1, KCNMA1, GFM1, PLPPR4, MFN2, CNTNAP3B, SPEG, RPS6KA3, DUSP6, CYP26B1, BMS1, NTRK2, SCN9A, TMEM38A, SON, RAB18, ATP1A1, NADK2, UCHL1, SACS, HLA-B, MYBL2, POLR1C, PIK3CA, ERCC6, AIFM1, PRDM16, ACTB, TBK1, PARK7, ARL6IP5, FKTN, UBE3A, NDUFAF5, GLI2, GRM8, COX6B1, PYROXD1, PTS, KIF1B, SLC20A2, DYNC2H1, TREM2, AMACR, SZT2, PTPN22, HCN1, GATAD2B, RTTN, RIPPLY2, CDK18, BAZ1B, RAI1, KIF13B, ATXN3, ASPA, EPN2, FA2H, ARLN, ARNT2, CTSC, RNASEH2C, BGN, MTMR14, TMEM216, STX1B, SIGMAR1, VRK1, ANXA11, CD47, PTCH2, WDR4, PABPC1, MAP1B, KIAA0586, FGD4, SBF1, DPM1, TTN, SCN2A, MCOLN1, STAG1, KMT5B, ELOVL5, NOP56, SMCHD1
